Gene lists read by software from the paper's tables and supplementary files (Rummagene). Names were converted to human gene symbols, whatever the organism studied; row order is not kept.

Genes (25): A2M ACTB ACTG1 ACTN1 ACTN4 ACTR2 ACTR3 ADAM10 ADAM9 AHSG ALDOA ANXA1 ANXA2 APP ARPC1B ATRN AXL B2M B4GALT1 BSG BST1 C1R C1S C3 CALR
Column: BTM2-8-e10443-s001.docx-1-Gene_Names
Caption: factors present in the hWJCM that could potentially provide relief for acute PD (Figure S**1**)  Figure S1. hWJCM is enriched in factors implicated in the regulation of angiogenesis. Figure S2. Administration of hWJCM on Days 0, 5, and 7 concomitant to PD induction decreases the activation of γδ lymphocytes and, consequently, the levels of secreted IL‐17A in an IL‐17A reporter murine model. Figure S3. Hyaluronic acid is able to reduce skin inflammation caused by topical application of IMQ in BALB/c mice. Figure S4. Cartoon explaining criteria used for tortuous vessel quantification. Figure S5. The splenic Index of mice induced with PD is significantly greater than that found in Ctrl mice, increasing in PD, hWJCM, HA Ctrl and HA hWJCM treatment groups. Table S1. Body weight measurements of mice during all the long‐term PD induction conditions. Table S2. Associations between Gene Ontology enrichment analysis involved in the immune response of hWJCM, as determined by an LC–MS/MS analysis. Table S3. Summary of total proteins identified in the immunology pathway analysis in hWJCM  Click here for additional data file

Genes (25): CCL2 CD248 CD44 CD59 CDH13 CFH CFL1 CHI3L1 CLU COL1A1 COL1A2 COL2A1 COL3A1 COTL1 CST3 CTSB CTSD CTSZ CXCL1 CXCL8 DCD DNASE2 DPP4 DSC1 ECM1
Column: BTM2-8-e10443-s001.docx-1-Gene_Names_1

Genes (25): EMILIN1 FBN1 FKBP1A FLNA FLNB FLT1 FN1 FSCN1 FSTL3 GALNT2 GAPDH GAS6 GGH GNS GPC1 GPI GREM1 GRN GSN HLA-B HRNR HSPA5 HSPA8 HSPG2 SERPINA3
Column: BTM2-8-e10443-s001.docx-1-Gene_Names_2

Genes (25): HTRA1 ICAM1 IDH1 IGFBP4 IL6 INHBA ITGB1 KRT1 KRT16 KRT6A KRT8 LAMP1 LGALS1 LOX LRP1 LTF LUM MANBA MDK MMP1 MMP2 MSN MT2A MUCL1 MYH9
Column: BTM2-8-e10443-s001.docx-2-Gene_Names

Genes (25): NME2 NPC2 NPPB NRP1 NRP2 P4HB PARK7 PCOLCE PDIA3 PKM PLAUR POSTN PPIA PRDX1 PRDX2 PRNP PSAP PTX3 PVR PXDN QSOX1 RTN4 S100A11 SCG2 SEMA7A
Column: BTM2-8-e10443-s001.docx-2-Gene_Names_1

Genes (23): SERPINE1 SERPINF1 SERPING1 SOD1 SPARC SPON2 SULF1 SULF2 TF THBS1 TIMP1 TIMP2 TMSB4X TNFRSF12A TXNDC17 TXNDC5 VCL VIM VTN WDR1 YBX1 YWHAZ ZYX
Column: BTM2-8-e10443-s001.docx-2-Gene_Names_2

Paper: PMC10013801
